Paper: PMC7981318
Source: Rummagene, which extracts columns of genes from supplementary tables. Genes are given as human symbols even where the study used another organism, and not in the table's order.

Column: 439_2020_2228_MOESM3_ESM.xlsx-Sheet1-Gene; 439_2020_2228_MOESM4_ESM.xlsx-Sheet1-Gene
Caption: Supplementary file3 Supplementary Table 1. Table showing sequence of sgRNA1 which was used to introduce CRISPR indel, genomic DNA sequence of potential off-target mapping sites, with 3 mismatches allowed (mismatches shown in lower case), chromosomal location of these potential off-target sites, whether they are on the + or – strand, number of mismatches, gene name and feature targeted. (XLSX 10 kb)
Genes (8): ARRB1, ASIC2, CLDN19, HUNK, MEGF6, SEC23B, SHFL, SMYD3
